Source: Rummagene, which extracts columns of genes from supplementary tables. Genes are given as human symbols even where the study used another organism, and not in the table's order.

Genes (5): FCRL1, HSPG2, LAMB2, PRPF8, RPLP1
Column: TSWJ2012-236427.pdf-0-Unnamed_0

Paper: PMC3351084
